Paper: PMC7841439 (part 4 of 4)
Gene lists read by software from the paper's tables and supplementary files (Rummagene). Names were converted to human gene symbols, whatever the organism studied; row order is not kept.

Column: Table_2.XLS-HD_liver-VS-HN_liver_DEGseq_Met-Symbol
Caption: 610 genes were downregulated in ND chicken compared with NN chicken (Figure 2A and **Supplementary File 2**)  The genes list of scatter plot of differentially expressed genes (DEGs) between ND and NN chicken in the liver  Click here for additional data file
Genes (1701): SRBD1, DCX, LRRC3C, SIAH3, NXNL2, MAP3K7CL, ASCL3, PLXNA2, PLA2R1, ECI2, CCDC14, LRRC49, RAB4A, AREG, CDC25B, NOX5, GNAL, ATXN7L1, JAKMIP3, PTAFR, HIPK2, NAE1, NPAS2, PCSK9, KCNJ8, FGF19, SLC25A15, SFTPC, RTN4RL2, HSPA8, TCEA3, CHRNG, GRAMD2B, ATRNL1, MADD, FIGN, TMEM52, RGS6, PTPN21, RIMS2, CTSA, MICAL3, PRR15, MN1, TNFRSF10B, OTOA, NFKBIA, PDE8A, PHLDB2, METTL24, KCNK5, EVI5, NOB1, TLX1, ETNPPL, CTDSPL, S100A16, ACTB, BHLHE22, ANGPTL3, RAD51B, SERPINB2, SLC26A8, WIPI1, ACOD1, MDK, RNF149, NR1D2, KCNJ9, AKR1B1, KIAA1755, WFIKKN2, SIDT1, ZNF438, GOLGA1, GRIN2C, CFAP210, MCRIP2, DHRS12, FGFBP1, GP1BA, RGS4, HTRA1, OSGIN1, SLC35E4, SLC13A2, CMPK2, ZFAND5, CSMD2, ACP5, ENTPD7, TBX6, MID1IP1, TENT5B, SYT1, ALK, GNG13, DPF3, MSRB3, TLR5, DDR2, RASD2, PCF11, MTCL2, CCDC137, SPINK7, SLC31A1, ERO1A, PRIM2, LTB4R, ANKRD60, AGPAT4, RETSAT, CFAP73, ADAMTS15, USH1C, HBEGF, PTPN5, ADCK2, ANKRD26, TAF4B, LITAF, TPTE2, KMT2C, GRPR, ACER3, STARD13, AUH, FSTL3, MAOA, ALPP, ANKMY1, DENND4C, FAM114A1, OLAH, TOR4A, RIC3, CPPED1, RAD54B, TOR1B, CHRDL1, SHF, SLC16A3, PLCB4, ACOX3, FURIN, RSPH9, SLC33A1, CUX2, WDPCP, NT5C3A, CABIN1, PELO, OBI1, PLEKHA5, EIF6, TERT, RASSF2, TUBA4B, EFCC1, CTPS2, ANO8, NT5DC2, CTBS, KCNJ15, JUND, RHBDD1, FECH, TEX9, MXD4, CPNE4, PAFAH2, USP36, MPHOSPH9, SQSTM1, CD14, ATP6V1G3, AVPR1A, GRB7, TM4SF1, MYC, GUCY1A1, HTR1F, GCLM, IGFALS, AASDHPPT, NT5C3B, EMX1, JUN, PLEKHA6, C5AR1, PSMC5, CXCR4, PNISR, ZDHHC8, ADAMTS5, ADAM8, ADA2, PLXNB2, ARHGEF4, SMC4, GPX1, SLC6A17, CDK6, HTR2A, CCL4, SRSF4, GPRC5B, KLHDC8B, ITPR3, FAM76A, SLC16A5, EPAS1, KLF15, TNIP2, IL1B, ITGBL1, GUCY1A2, TAT, MPND, IL33R, CD40, B4GALNT3, ADAP2, CAPSL, TRIM2, ARRDC2, FASTKD1, BLTP1, MIEN1, UBE2C, ACSL6, NELFA, SENP7, TPP1, SYN3, AP4E1, ZMYM2, RRAD, PCYOX1, MGST2, TRMT13, PSMD2, UNC5D, CEP44, HEYL, BCOR, SVEP1, TBCC, CDH23, ADORA2B, KLHDC7A, CDKL5, GPRC5A, CMTR2, RXFP3, ASB16, MOGS, FANCC, HTATIP2, SRPRA, NCOA3, PATJ, RASEF, CEBPA, RRS1, ABCB11, TDRD1, RNF212, ZPR1, FOXI1, FREM1, KIF25, ALPK2, CACNA1G, RANBP17, MYPN, NLE1, ANXA6, LRP11, SLC25A44, ROCK2, AFF2, JDP2, ETFDH, TTLL1, CHL1, MARVELD3, CH25H, ASB9, KCNJ5, ALOX5, WDHD1, B3GNT4, UBE2E2, STC2, ACAA1, MAP9, SARM1, UNC5A, INF2, MORN2, XRCC5, HDAC10, SIPA1L2, SPON1, SMARCD3, ICE1, SYNE2, ENPP2, CCNB3, REEP6, KRTCAP3, PCP4, GRB14, ADCY8, BLTP3B, CCDC112, ARHGAP28, GCHFR, TMEM214, SLC11A1, ATP10B, ATP6V0B, ODAD4, CADPS, ACE2, MSLN, ATP6V0D1, ZNFX1, METTL13, M1AP, MPP1, IRS4, ZMYND11, CRABP2, TTC14, UCK2, IFT80, LDHB, MYOM3, AGXT2, TMUB1, UPF3A, MAEL, RECK, RSRC2, LEPR, CYP7A1, FAM151B, MOCS2, LRRC52, ADAM23, PDILT, NOTUM, HKDC1, NCALD, DOCK11, PIBF1, KAT2A, MCF2, IL18R1, ZFYVE28, DSCC1, ADRB2, IGDCC4, LAMC3, ANXA13, THEMIS2, SPAG4, PRXL2C, ASS1, SLC25A39, MYL4, GIN1, ROBO1, FZD8, EML6, SAMD12, ZNF592, C1QB, UBXN2B, NPB, HPSE, GREM2, PGPEP1, EDA2R, ARNT2, ARHGAP18, DUSP4, CPLX2, KIAA1549, CASP14, DRD5, ZFHX4, TRNAU1AP, LYG2, NEBL, GLT1D1, SIRT3, RPAP3, ALAS1, SDF2L1, STUB1, TRPC7, ARHGEF10, GPR155, CNTNAP5, KLHL31, CES1, IGLL1, LRRC34, LAPTM5, AACS, ZDHHC17, TTC9, ATR, CORO2B, ITIH6, ALKAL2, CYP2D6, SLITRK3, DHRS9, MLF1, LRRC39, KIAA1217, DSP, CASP2, CEP78, PPP2R3B, FAHD1, ACADSB, LRRC20, CGNL1, CARHSP1, ST3GAL3, YARS1, ARID2, CPN2, EFHC2, METTL4, ERCC5, SLC25A47, USF1, ARMC9, DIP2C, ATAD3A, SLC25A4, PRDM5, KTN1, IL7R, GFRA2, TIMM10B, AKNAD1, PPIL4, RAD51C, COQ10B, KDM4C, GIMAP5, ELOVL1, MFGE8, SASS6, DPT, LRCH1, PLEKHH2, ZCCHC8, HTR4, RGS8, INAFM2, ELP6, FBXO2, RSU1, RHO, KCTD12, PLPP7, IRF8, SLC35G1, EEF1A2, DHCR7, ERI2, DHCR24, FLVCR2, MPC1, FASN, DDX60, SLC7A11, HMGCS2, KCTD1, MYO1A, CLK4, YPEL2, TUBB2A, PDE6C, TRPC5, NUS1, FMOD, GPNMB, ATP2B2, ABCF2, LNP1, PTPN1, MXD3, SLCO4C1, RASSF9, CLIP4, JPH1, SLC5A10, YTHDC1, SGPP2, ABCA7, ITPKB, IFI30, EPHA1, NAGA, RGS12, CPT1A, BAG3, PRRG1, ATP1A1, SNX20, TDRD6, SOX6, ALDH18A1, REV3L, HABP2, PLIN5, TNFRSF8, CSF2RB, HMGA2, GUCY2C, LIMK2, B3GNT7, LGI3, PPFIBP2, CEP295, FKBP10, ADGRG1, INSIG1, NSUN6, NOXO1, ADH1C, FOXS1, CREBZF, SUPT3H, IMP4, STK39, LRRC17, HECW1, CIART, ABHD8, PREPL, KIF9, HECTD2, ITIH5, SLC12A5, ACACB, GSK3B, PIP5K1B, RNLS, CCDC110, GABRA3, FBXO5, PPM1L, CLSPN, NTN4, APOA5, GADL1, TUBA4A, CNOT6L, SDR42E1, BAZ2B, GLRX, TCEANC, KIAA1958, LRG1, UST, PSMD3, FKBP9, CHAC1, PCDH15, DYNC2I1, TMEM41B, CIP2A, NUAK2, RRP12, TUT7, AMN, FOXG1, ZMAT4, PIGU, AGRN, ADAM20, ATP13A5, NEU2, ATP6V1C2, ST6GALNAC2, DLG2, RESF1, CLDN10, BYSL, ANKRD31, MAFF, CRYBG3, TMEM171, HAUS8, COLGALT2, ZNF608, TMCO6, CLEC3B, TLR4, ESR1, PBK, AGMO, ALDH3A2, RND2, SCAP, SLC19A3, KMO, SLC28A3, SUSD3, NPM3, STRIP1, NKD1, ZFTRAF1, RAB11FIP4, LHFPL5, CRYGN, AMDHD1, AGMAT, LSAMP, XKR9, SRSF5, RIMKLB, IGF2BP3, EEPD1, ZMIZ1, BET1, USP13, CFTR, CYP26A1, CNNM4, SAXO6, MNS1, FSBP, GJB2, NOP2, ICE2, DNAJB1, FKBP1B, CCDC92, ANKDD1A, ACSF2, SDCBP2, PLSCR1, RASSF6, DIP2A, MOB3C, PROZ, MC5R, CNR2, SLC4A10, SP5, HMOX1, POLN, SLC17A9, PHACTR1, VIL1, DIPK1C, SH3TC2, SACK1A, MKI67, F8A3, MERTK, SGPP1, HARS1, ALB, NEK1, RAB7B, GABRB2, CD180, CRPPA, PPARG, EVC2, CYSLTR2, FHOD3, PSMA7, ANK3, DOK1, ZHX3, OXSM, PSMA5, CHST7, MMS22L, FOXE1, BCLAF1, WDR37, PLIN2, KCTD18, CPS1, DTNA, MCOLN3, TMEM108, CRY1, HHIPL2, TRPC1, FOXO3, YPEL4, HTR6, NR3C2, FOXO6, SMIM20, PLA2G4B, PMM1, NLGN3, SLC22A13, RSPH10B, FMO3, KCNMB1, HRH1, NEDD9, AQP5, MIDN, RGS1, MTR, KCTD15, INPP4B, PRLR, TIMM8A, UACA, CTNNA2, PLCD3, CACNA1D, B4GALT6, FAM3D, GCNT1, POT1, PES1, MALL, GPX2, MT3, DZANK1, FER1L6, SLC6A2, HSPH1, ANXA8, MMP1, PEX5L, PITPNM3, ABHD12B, SLC2A6, ENTPD2, DDIT4, MAPK12, AHI1, EI24, HOXA2, TMEM63C, DIO2, DCHS1, SFSWAP, BCL6, ZNF236, TAFA2, KIF27, NFIL3, MT4, HLA-DRA, ANGPTL4, LZTS3, FXYD6, MORN4, OASL, ERICH5, SLC12A9, UBTD1, FOSL2, KLHL41, RGS5, HS6ST1, TMPRSS11F, IL2RG, LAD1, NKIRAS2, TMEM67, MZB1, USP34, SSTR1, ADAT1, RPGRIP1L, NPFFR1, CTSH, LHX8, NRSN1, TLE1, SCN3B, MYO1B, PYROXD2, CSTF3, GMNN, TALDO1, MEA1, SMC5, CACNA1S, PC, PRRT3, BRCA2, TULP1, RALGAPA1, MSMO1, POLQ, FABP6, FUT9, DEF8, CEP135, INVS, PGF, KIF20B, ITGA2, CD80, THBS1, MINDY4, HELB, IGSF1, HSD17B10, PPEF1, RIMBP2, TRHDE, FAM171A1, SLC25A29, PCYOX1L, TEX11, ZNF770, ZRANB3, RNF19B, TNFRSF6B, MAP2K6, KAZALD1, PITX2, FKBP5, HPS3, SCNN1A, MLPH, POPDC2, TMEM132B, KIAA0232, PACRG, GMPPA, PRKAR2B, MARCO, MPP4, NEK3, SLC38A1, ACOX2, FGGY, SYT16, SLC27A4, CEP128, QTGAL, TNFAIP2, TECTA, TOPAZ1, ESCO2, ONECUT3, IQCB1, LPAR5, FOXN4, IL17B, NFYB, CNGA2, CMTM7, TEX14, SLC25A30, PCTP, TP53TG5, GBE1, CCR6, SRGAP1, MUC1, ABCB5, ABCA12, ZNF518B, ARG2, CFAP263, SLC35B1, MYCBPAP, TNFRSF21, LRP2, HERC2, NR5A1, DOCK5, APOA4, SGSH, HLA-DMA, CDKN3, SAMD4A, SPEG, ABCG8, CTPS1, TRPM1, CSPG4, ANO1, ATF3, TBXAS1, ADRB1, POF1B, GMPR, PLEKHM2, PRMT8, SLC7A9, TNPO2, PSMD13, ADCY3, C1QC, CERS6, KYNU, KLF9, NOS2, SAXO2, PRUNE1, RDH16, SNTA1, BACH2, GREB1L, SLC19A1, CCDC148, SKA1, SERPINF1, PTPA, TMEM116, HSPB8, KIF26B, N4BP2L1, NXPH2, IDO2, PEMT, SLC2A1, CYP3A4, SLC22A3, FGF23, NEDD4, SPATA7, CADPS2, CCDC125, NEFH, PNPLA4, GCLC, GDA, MAK, EPHA3, WNT2B, MCTP1, BPI, LRRC19, BRCA1, MET, S1PR4, ASNS, VPS37B, ITGB6, LGALS3, DYTN, CCK, ESPL1, LY86, CFAP58, SLC4A9, PRELID3A, ACOX1, HSD3B2, TBC1D32, KCNB2, MTERF2, USF3, SALL3, CCNG2, GRIP2, CELF5, CORO6, LMNA, PSTPIP2, TRAF3IP2, NID1, HERC4, MYLK3, NOXRED1, ABCC2, SNX22, TIMD4, RGN, DYNLL1, RAPGEF4, IQGAP2, SQLE, VSIG10, SLC4A4, PKP3, TM6SF1, POC1A, PAICS, MPEG1, BBS12, CFAP44, DDO, INTS6, ITGB1BP1, HUS1, C6, RFLNA, BCAT1, PLEKHN1, DNAH7, FAR2, G6PC2, MICA, GCM1, PCSK5, ARHGAP21, IGF1, RFLNB, MATN2, CDK3, PKIA, HAX1, BCL2A1, NOP16, ANKRD22, SERPINA10, CEP250, UNC13A, SRXN1, GRIA1, DRAM1, ZP1, ASPN, GFRA3, CEP192, SETD4, OGT, SLC52A3, ALG11, LDB3, PFKFB3, PHC1, CCKBR, TPPP, TMEM135, PLCH2, SLC2A12, PTPN3, ST8SIA6, LUC7L3, PDS5B, DACT2, UEVLD, EFCAB7, CTNNAL1, DRD3, SFI1, CABP1, EGR1, SHISA3, NIPAL3, LRRC7, TRAPPC8, NFIA, KBTBD12, MBOAT2, KBTBD11, DPP10, KLF6, ERICH1, PLK1, CDHR5, TRIM66, HMCN1, CDH3, MAPKAPK3, AKAP11, SLC6A12, TUBE1, MED12L, BEND4, WFDC8, PNPO, UTP4, TAAR1, CRYBA2, SH3BP4, SYCP1, FAIM, CHAF1B, FTSJ3, PLCD4, ANAPC16, TSHB, IARS1, TACSTD2, KCNS3, HESX1, TMEM45A, SEL1L3, FGF1, SPDL1, TP53INP2, CDHR2, EFCAB5, ST3GAL2, DCDC2, UGGT1, ZNF831, IL22RA2, PLCD1, NSDHL, AGR3, GPR34, PRKDC, TBC1D31, MRPS30, CDCA3, PHLDA2, SDC4, SLC2A5, SLC7A5, CACNA2D1, MUC13, NUP210L, HTR1D, IDI1, NEGR1, TAF10, ACOT12, TM4SF4, PCYT2, SLC6A4, KATNIP, BCL11B, P2RY14, ISX, PPRC1, THBD, SMIM5, KCNQ1, DOK5, CYP17A1, THSD7B, DNAH17, CREM, SLC66A1, TRPM3, SMARCAL1, ENTPD5, BTG2, RAPGEF2, H3C10, LCMT1, SFTPA1, ACOT8, BMAL1, GLI3, CYP4B1, ALDH6A1, BEAN1, ARHGEF10L, SLC31A2, HAVCR1, TRIM47, SCLT1, GPC1, MRPL38, NDEL1, ECM1, PHYKPL, SMYD1, GALNT16, ARTN, CTSG, REG4, ANKRD33B, PAG1, ARID5A, ZFC3H1, PYCR2, NUDT4, CDC20, GAB2, GRM2, ANG, SLC47A1, USP18, RIOX2, CYP8B1, ALPL, ZHX1, FAM149A, MID1, ZBTB38, LCP1, CMTM8, NR4A3, RTEL1, FAM81A, PDE1A, MOV10L1, MAB21L3, ZNF711, PCK1, RAD50, STAP2, DAAM2, LNX2, ASCL1, RAB20, UBE2J1, ARIH1, FAM20C, APBB1, LRFN5, AGXT, ADD3, VGLL1, MTHFD2, NPTX1, NCOA7, MLH1, AKR1D1, RNPC3, APOLD1, POP1, FAS, PARP6, NR1D1, SACK1F, DUSP5, DNAL1, PPFIA2, C1QA, GABRA4, FRMD1, MED8, CEP290, PLPP4, SMC6, GABPB1, FAM222A, ANKRD9, PID1, EMID1, PFKFB4, ARHGAP8, MYO3A, CYTH3, TARBP1, SYCN, RAB33A, ST6GALNAC1, PIGL, SEC24D, NCF2, KCNA3, NCF4, SLC1A4, DNASE1, BASP1, PPARGC1A, DUSP10, TRAIP, DEPDC7, TGM4, CIDEC, TASOR, CAPN5, DHX58, NDUFA8, AIFM2, C3AR1, TCN2, SDHAF1, SLC22A5, ANKDD1B, GLDC, SPRY3, IGFBP2, TMOD2, VSIG4, WDSUB1, CD1B, CX3CR1, NPC2, SCNN1B, P2RY13, SLC1A6, DUSP11, THPO, SPARCL1, SNPH, NPR2, VWA5A, PLAAT1, SLC8A3, PCMTD1, SEMA6B, ACCS, ENPP6, TOR3A, THBS2, TAC3, MSC, CYP1A1, TMEM9, WDR31, EGR2, FOS, PREX2, RAD51AP1, HAUS3, PDP2, FANCL, PSMD1, MYCL, LGI1, ADGRG2, NAA60, TRNP1, CNNM1, YJEFN3, FGF14, IGF2BP1, DCLRE1C, PDE12, TCF7L1, ATP1B1, LDLRAD4, SMPD1, IL4I1, STRIP2, ACTN2, NIP7, FAM161B, STARD9, NTRK2, PUS10, GOLGA4, DNAJA4, SLC47A2, IL1R2, MAFB, ENOX1, PSD2, NAB2, CD226, KAT2B, SEBOX, CHRM4, CHST15, GJB5, PRDM10, CNTRL, TPRN, NSMF, CA5B, PAN3, PARD3B, MYH7, NKX6-2, PDZK1IP1, GLRA2, YWHAG, ADAD1, AEN, S1PR1, ADRA1B, VAMP1, LRRC56, CD38, GBP7, ACSS2, TMEM106C, TUBGCP6, ARL10, B4GALT7, NSD2, LCORL, NOL8, COL24A1, MTHFSD, PDK4, NFX1, LPAR3, CYYR1, GPRIN2, PDE11A, THUMPD2, CSRP2, IKBKE, TSKU, CA4, PKP2, GPR156, SLF1, LRP6, ABHD5, POR, HEPH, TLL2, GPR27, ADAMTS17, SRGAP3, SLC39A8, ULK2, CETN1, MST1R, C1QTNF9, USP14, CISH, L3MBTL3, RAD23A, VRK2, CHCHD10, TRMT9B, CCDC17, TGFBI, CEP20, OGDHL, PTF1A, SHROOM3, NACC2, RHCE, STOML3, SLC5A6, GFRA4, GIMAP1, SLC22A15, CXXC5, VWA8, MVB12B, SIRPA, UNC119, IGFBP4, HSPB1, CACFD1, LIPA, KIAA0753, ABHD2, ENTPD1, BRINP1, CCR8, SLC35F3, ANKS6, LRRCC1, DACH2, ENTREP1, MFSD2A, SLC6A9, PPP2R2C, BICDL1, ARHGEF26, PPA1, NRROS, LLGL2, RTTN, ATOH8, RFX3, AR, ADH6, RIPOR2, SYT14, ASAP2, CCDC170, FCRL2, FUT7, ITPA, DIO3, EMC1, SOCS2, TTC3, CAMK1D, FOLR1, MTBP, ITPKA, TRANK1, KCNJ16, SIDT2, DUSP22, GPR52, BUB1, ZNF395, RRP8, BPIFB6, RASGEF1C, PPP1R16B, BAMBI, TMEM35B, KMT2E, TMEM161A, CYB561, ELOVL6, KCNMA1, PIF1, IKBKB, LRRC25, APLNR, HADHA, HSPA2, EREG, CFAP251, PITPNM1, DNAH3, CCDC18, ADCY1, PACSIN1, LFNG, A2ML1, PLA1A, MIOX, ACBD7, KAT6B, TMEM229B, THSD7A, TMPRSS12, PDPR, B3GALT2, GSAP, CTSB, GRIN3A, OBSCN, RBBP8, UNG, PLXNA4, CXCR1, UNKL, PAPPA, NKTR, PLAG1, IQSEC3, NCEH1, RBPJ, ZFAND2A, PRTFDC1, HK2, MLKL, MCMDC2, WDR25, CCDC141, STMN3, DMTF1, IRF9, CDC7, CRIP1, ERRFI1, MMACHC, SYBU, CRISP2, STYXL1, SLC9A4, PLXDC1, KCNJ4, HOMER1, IGF2BP2, PLEKHA2, NMRAL1, NAPB, TMEM37, FMO4, INA, RAB38, CD300A, CDKN1A, CREB5, CORO2A, TTC21B, ARID5B, FCER1G, SHH, SLC26A3, CCDC91, AMY2A, SIM2, AMPH, FABP1, AP1S3, HGH1, HMGCLL1, TOR1A, PGM5, IFFO2, PAQR7, SHLD2, BATF3, SGO2, PPIP5K2, HPS6, FBXW9, ADAMTS6, GGT1, NSUN5, AMPD3, PHLDA1, SAMD11, SLC7A3, FAM184A, LIPG, BST1, RHPN2, IL13RA1, SLAMF8, IGSF10, PLA2G4A, NREP, SCG3, DDA1, OTUD1, UGGT2, EXPH5, LMBR1L, TFPI2, CP, RGS2, CD28, ATAD5, ASAH2, PGRMC2, LAMB3, RCSD1, IFNLR1, HTR7, MEOX1, ABCC4, TNNC1, TRPM5, SOCS3, TMPRSS13, ABCA9, WDR19, HCK, FUCA1, PIP4P2, ARSH, NOCT, CNGA4, ABHD6, BRWD3, DRC3, MPI, VAV2, BRSK2, SNTG1, ADM, RXFP2, CHRNA1, DLEC1, CERS3, SRL, BCKDHB, ZNF827, TRA2A, SHISA5, TMEM120A, SPI1, AOAH, SMOC1, DNASE2B, NUBP2, CR1L, SLU7, ABHD17A, C5, STYX, PCNT, CAMK2B, BCL2L14, MYADML2, DPP4, N4BP3, HYOU1, BPTF, TLCD1, PYGO1, CFAP45, PLK3, TAP1, ZMYND8, PRR7, LYZ, DIRAS1, UBE2L6, PDE4B, CTSS, CMKLR1, ALS2CL, SCN4A, SCNN1D, IFI6, ACOT7, ACTA1, IGSF21, OVCH2, TBX19, CIRBP, KCNE3, EHHADH, DOK2
